Paper: PMC12223048
Gene lists read by software from the paper's tables and supplementary files (Rummagene). Names were converted to human gene symbols, whatever the organism studied; row order is not kept.

Column: 41598_2025_Article_7770.nxml-Table_1-Gene
Genes (26): ADAMTS7 ADAMTS1 MMP3 ADAMTS5 ADAMTS14 ADAMTS10 MMP15 MMP11 MMP19 ADAMTS2 ADAMTS6 ADAMTS3 MMP14 ADAMTS20 ADAMTS8 MMP24 MMP10 MMP16 MMP28 MMP13 MMP9 ADAMTS9 ADAMTS17 MMP2 ADAMTS15 MMP17
